Paper: PMC8210422
Source: Rummagene, which extracts columns of genes from supplementary tables. Genes are given as human symbols even where the study used another organism, and not in the table's order.

Column: fphar-12-603734.nxml--Target
Caption: As described in the methods section, we carried out a “candidates-targets” network (Figure 1B; **Table 3**)  The core targets and their network degrees and related pathwaysVEGFFGF2RUNX2BMP2NOTCH2Sema 3ACD31FGFR2HIF-1
Genes (8): BMP2, FGF2, FGFR2, NOTCH2, PECAM1, RUNX2, SETD2, VEGFA
